Paper: PMC4160941
Source: Rummagene, which extracts columns of genes from supplementary tables. Genes are given as human symbols even where the study used another organism, and not in the table's order.

Column: expanim-62-159.pdf-8-Antibody
Genes (5): CD27 CD4 CD40 CD8A NCAM1
